Paper: PMC13751873
Gene lists read by software from the paper's tables and supplementary files (Rummagene). Names were converted to human gene symbols, whatever the organism studied; row order is not kept.

Column: AOS-104-e914-s001.xlsx-Supplementary_Table_1-Corneal_dystrophy_gene_panel
Genes (34): PITX2 COL8A2 KERA GSN SLC4A11 KRT3 LCAT TCF4 EPYC KRT12 LOXHD1 GJA8 FOXE3 COL5A1 OVOL2 COL17A1 MAF PIKFYVE CHST6 UBIAD1 NLRP3 LUM PRDM5 CHRDL1 TACSTD2 ZNF469 DCN ZEB1 PRDX3 CYP4V2 TGFBI MCOLN1 AGBL1 GRHL2
